Paper: PMC2895986
Gene lists read by software from the paper's tables and supplementary files (Rummagene). Names were converted to human gene symbols, whatever the organism studied; row order is not kept.

Column: v1.xml-TABLE_1-Gene_name
Genes (5): ASIC2, ASIC4, ASIC3, ASIC1, GAPDH
